Paper: PMC4480908
Gene lists read by software from the paper's tables and supplementary files (Rummagene). Names were converted to human gene symbols, whatever the organism studied; row order is not kept.

Column: 40246_2015_36_MOESM2_ESM.docx-0-Amplicon
Genes (11): SUZ12, PHC1, GAPDH, KDM2B, SIRT1, RNF2, EZH2, BMI1, EED, TOP1, DNMT1
